Paper: PMC11287510
Source: Rummagene, which extracts columns of genes from supplementary tables. Genes are given as human symbols even where the study used another organism, and not in the table's order.

Column: WJCC-12-5854.nxml-Table_1-Group_in_PAX_family
Genes (6): PAX2, PAX5, PAX7, PAX8, PAX9, ST6GALNAC4
